Paper: PMC4453164
Gene lists read by software from the paper's tables and supplementary files (Rummagene). Names were converted to human gene symbols, whatever the organism studied; row order is not kept.

Column: srep10564-s13.xls-TOG_summary-Unnamed_1; srep10564-s13.xls-Multipolar-Gene_Name; srep10564-s13.xls-No_of_poles-Gene_Name; srep10564-s13.xls-Cell_no-Gene_Name; srep10564-s13.xls-Mitotic_Index-Gene_Name; and 7 more
Caption: Supplementary Table S2
Genes (222): ABCA2, ACTR1A, ACTR1B, AKAP8, AKAP9, ALDOB, ALMS1, ALS2, ANAPC10, ANAPC11, ANAPC4, ANAPC5, APC, APEX1, APPBP2, ARL8A, ARL8B, ATG4A, ATG4B, ATG4C, AURKA, AURKB, AURKC, BBS4, BIRC5, BLOC1S2, BMX, BRCA2, BUB1, BUB1B, BUB3, CALM1, CALM3, CAV2, CBX1, CBX3, CCP110, CDC16, CDC20, CDC23, CDC25B, CDC25C, CDC27, CDC45, CDCA5, CDCA8, CDK11A, CDK11B, CDK5RAP2, CENPE, CENPF, CEP250, CEP41, CETN1, CETN2, CETN3, CHMP1A, CIT, CKAP5, CLASP1, CLASP2, CLIP1, CLIP2, CNTROB, CPAP, CROCC, DCTN1, DCTN2, DCTN3, DCX, DLGAP5, DNAH1, DNAH11, DNAH17, DNAH3, DNAH6, DNAH7, DNAH8, DNAH9, DNAI1, DNAI2, DNAL4, DNALI1, DYNC1H1, DYNC1I1, DYNC1I2, DYNC1LI2, DYNLL1, DYNLRB1, DYNLRB2, EML1, EML2, EML4, ESPL1, EXOC7, FBXO5, FLOT1, FNTA, FNTB, HDAC3, HGF, HOOK2, HOOK3, HTT, INCENP, KATNA1, KATNB1, KIF11, KIF13B, KIF15, KIF18A, KIF1B, KIF22, KIF23, KIF2C, KIF3B, KIF4A, KIF5B, KIF5C, KIFC1, KIFC3, KNL1, KNTC1, KPTN, KRT18, LATS1, LATS2, MACF1, MAD1L1, MAD2L2, MAEA, MAP1A, MAP1B, MAP1S, MAP2, MAP7, MAPRE1, MAPRE3, MAPT, MARK4, MAU2, MEFV, MID1, MID2, MIS12, MYH10, MYH13, MYH2, MYH3, MYH4, MYH7, MYH9, MYL6, MYL6B, MYL7, MYO1E, MYO3A, MYO5A, MYO6, MYO7A, MYO9B, NCOR1, NDC80, NDE1, NEDD9, NEK2, NEK3, NEK6, NIPBL, NOLC1, NPM1, NUMA1, NUSAP1, PAFAH1B1, PAX2, PBK, PBRM1, PCM1, PEA15, PIN1, PIN4, PLK1, PLK4, POLB, PPP5C, PRC1, PSRC1, PXN, RAB3IP, RABGAP1, RAN, RANBP9, RCC1, SBDS, SEH1L, SKA2, SMC1A, SMC3, SPAST, STAU1, SUGT1, TARDBP, TBL1X, TBL1XR1, TERF1, TNKS, TOP2A, TPPP, TPX2, TTK, TUBD1, TUBG1, TUBGCP3, TUBGCP5, TUBGCP6, TXNL4A, USP16, UXT, YEATS4, ZNRD2, ZW10, ZWINT

Column: srep10564-s14.xls-Sheet1-Name_dZ
Caption: Supplementary Table S3
Genes (53): ANAPC11, ANAPC5, ARL8A, AURKA, AURKB, BMX, BUB1B, BUB3, CDCA5, CDCA8, CDK11A, CDK5RAP2, CEP250, CLIP1, CLIP2, CNTROB, CPAP, DCX, DYNC1H1, DYNC1I1, DYNC1I2, DYNLL1, EML1, FBXO5, FLOT1, HOOK2, INCENP, KATNB1, KIF11, KIF18A, KIF2C, KIFC1, KRT18, MAP1A, MAP1S, MYL6B, NDC80, NUSAP1, PCM1, PLK1, PLK4, PRC1, PXN, RANBP9, RCC1, SKA1, SUGT1, TBL1X, TPPP, TPX2, TUBG1, TUBGCP3, TUBGCP6
